Paper: PMC10172764 (part 3 of 7)
Gene lists read by software from the paper's tables and supplementary files (Rummagene). Names were converted to human gene symbols, whatever the organism studied; row order is not kept.

Column: LSA-2023-01962_TableS4.xlsx-Experimental_sQTL-gene_name
Genes (443): PERM1 CPTP KLHL17 TPM2 APOBEC3F LRIF1 INF2 FSTL3 C14orf180 SPATA13 GON7 PAOX DCTN2 RAC3 TSPAN32 ANKRD65 TOE1 SLC12A7 NAGA STAB1 ARMC8 FYB2 CEND1 DIPK1B MFSD6 SPATC1L RPL21 NSMF HSBP1L1 CAPZA2 ASAP2 BTBD7 CIRBP SH2B2 KCNT1 ZFP1 TUBGCP3 TLK2 COG5 RBM7 CAMSAP1 CPSF3 MYO18A SIX3 KCTD17 APOBEC3B PARP10 ATAD3A DBNL ZC3H3 NUP58 RPS5 EIF4A3 CENPT PWWP2B PPP1R26 FNBP1L STX1A MPHOSPH10 BCL7A MROH1 PLAC9 SSTR2 C17orf75 SLAIN1 PIK3R2 TAF6 TGFB2 OGFOD2 RHBDL1 PHF13 SS18L1 RSPO2 PHRF1 AGPAT2 LCN12 POLR3H COL18A1 RIC8A PEX10 HAGHL OLFM1 SLC27A1 PCID2 DNM1 NARS1 CD300A COG4 NNAT PARD6G EPS8L2 MMACHC ZNF789 PPP1R7 CBR1 CEP70 RASA3 ELMO3 WNT5B ACVR1B TSKU POLD4 APLP1 SLC4A3 STAU1 HSPA12A KHK PEX3 ZNF696 LMF2 TBC1D14 CBFA2T3 L3MBTL2 MTMR3 UAP1L1 ITPR3 SLC49A3 STK35 SLC22A15 ORC4 SUSD2 CENPS CHAMP1 DBP ADAM33 KRAS HYAL1 PTPRN2 PLEKHA7 LYPD1 BRME1 TCF7 UNC13D DPY19L3 WRAP73 BRICD5 KEAP1 TMC1 CTU2 ECHS1 TOLLIP NSG1 POFUT2 FBXL6 TSNARE1 PLEKHN1 RECQL4 NME3 AARS1 ZMYND19 AKT1S1 EIF2B1 CEP72 KIAA0930 PELP1 BRD1 CCNC TUBB3 SEM1 PLAT ELFN1 EPHA1 GNG8 WDR46 CMTR2 AGRN KIF7 ARF3 CCDC127 LIME1 MIEF2 KCNE3 TPPP SSNA1 POMT2 LY6E TMEM250 SLC2A9 CPSF1 ASPSCR1 VAV2 SLC7A6OS FXYD3 THOP1 SCART1 ATP11A SLC2A6 ACOX3 NACC2 TAF1B ZDHHC11 RCN2 EIF2B3 UQCC5 ZNF543 TOM1L2 ADSS1 MATCAP1 IGHMBP2 IPO7 IGFBP6 ZNF471 ST3GAL2 NKG7 ENTR1 HNRNPUL2 CFAP74 SLC35E3 LRRC32 ADGRG1 ZBTB46 ZNF112 EVX2 RASSF7 PKN3 MAPK15 TBL3 ZNF426 DNAJC5 PYCR1 ZFTRAF1 ATF2 ISG15 ZNF567 INTS3 LZTS3 GAK USP2 KLC2 MMP23B NEUROD2 SPOCD1 ATP5MG SMIM29 TINF2 MPC1 EFCC1 TSGA10 EFCAB12 NOP14 NOP9 CIDEA C20orf96 ADPRHL1 FAM53A TSR3 AXIN1 ZNF26 PRXL2B ZNF557 UNKL CHRNA4 BCAS2 TMED3 RRAGD DPAGT1 TEDC1 CCDC15 KCTD2 DRG2 KIF26A PLCH2 SLC16A3 CSNK1D FBXO25 C1QB HDAC1 TALDO1 SREBF1 FAAP100 TMEM74B TAFA5 SDF4 CYBC1 GRTP1 TCF3 RIOK1 GFUS PSMB10 TBC1D1 TCAF1 NOL9 HCN2 ZNFX1 TNNT3 ZNF629 MIPEP INTS11 HOXD10 PPP4R3A HOXD8 GALNS ZNF140 CROCC PPP2R2D TLCD2 ZNF264 ADAMTSL2 GNB1 JMJD8 PPRC1 PGGHG RCOR2 ADAM8 THEM6 NDOR1 AHCY DHX8 TMEM191C OAF PAFAH2 C11orf52 ZNF17 CDKN2A MLST8 SAMD11 PTCD1 MTOR PPIL4 PHLDB1 CABIN1 IPO11 TMEM150B PUF60 RIMS3 FRG1 MAP6 GNG13 SSTR3 ZNF805 REXO1 PDIA2 FAM133B SLC16A5 SGK1 NTHL1 ACTN2 BMAL1 TMEM108 MCU NUCLEOLIN UQCRC1 ALDH3B1 FRS3 PLAAT3 ZNF461 ZNF526 TSPAN17 TNNI2 TOP3A GALNT9 GOLGA7B ANAPC11 PRCD PRR14L CHID1 AP4M1 CORT ABCA2 SET MCF2L ZSCAN21 ABCC10 RNF166 PNPLA2 DDX55 RINL FLYWCH2 GSTT2B ATRIP SF3A2 SSBP4 SLC67A2 DUSP11 CTDP1 BTBD19 CLDN12 PTS COQ4 MTRFR RTF2 FAM193A TNFRSF14 RPTOR ZNF595 ESYT2 TNFRSF4 SLC22A3 PPP2R2A KLHL36 APOBEC3G MRPL20 DDA1 PANK4 RNF207 MEIS3 TFRC SUSD5 ANAPC2 MTHFD1L PHB1 MAP2 BRSK2 DFFB MEGF6 MMP25 PHF23 MAP4K5 MAP3K4 ZNF891 DUSP5 MIB2 BOP1 ZNF141 ACAP3 HSPBAP1 UCK1 LEPROT TRIM7 SLC25A29 LFNG SLC25A19 PM20D2 MSANTD1 P4HA2 KIZ HNRNPR EIF4G2 NOSIP GPAA1 LRRC56 TREM2 GTF2H1 CNN2 ZMYM2 EPSTI1 GPIHBP1 CD109 EIF4E2 YWHAQ TBCD ST7 PCNT

Column: LSA-2023-01962_TableS4.xlsx-GWAS_ZDNABERT_eQTL-Mapped_genes
Genes (76): SCAP APOE PGAP3 KLC1 HGFAC PKD1 CCDC57 MGMT IFITM3 P2RY2 TBXAS1 KIF1A LDLR NOXO1 ZC3H7B HOOK2 PEPD CEP68 PTTG1IP MYBPC3 LOXL1 SLC12A5 ZFYVE21 BRD1 NGEF FADS2 KLRG1 ATG101 CDKN1A OPA3 ATP6V0B SNAP47 HBM FGFR3 GDF7 TNNT3 NFATC1 SHISA6 KLK14 CHADL DBN1 ILRUN SH3PXD2A IGF2BP3 TUBB3 SMARCA4 SLC45A1 PBX1 MMP15 BCAM AP2A1 FUT2 NCOA7 GATB BCL3 SMAD1 OXSR1 TTC13 OPRL1 NFATC4 GAK SSBP4 DNM1 RPL3L MAPK8IP3 SHMT2 HHEX ZFPM1 SRP14 IFRD2 NXPH4 ANK1 S1PR4 ABCB9 SPI1 FBLN5

Column: LSA-2023-01962_TableS4.xlsx-GWAS_ZDNABERT_eQTL-gene_name
Genes (164): EFCC1 EBF3 KANSL3 IL6 DCAKD FUT2 TTC13 TNC SCAP FITM1 RDH16 CDC14B SPRTN TMED4 TNXB SPATS1 IDUA GGA3 MRPS34 SPI1 IFITM2 DNM1 CFL1 ARHGEF25 ZNF132 ZC3H7B NMT1 KLHL18 TCEA2 BAX RREB1 OPRL1 EEF1A2 MMP15 SLC12A5 CD40 XRCC3 PTTG1IP TNNT3 ZNF460 NKPD1 SLC39A13 CNNM4 KIF11 ZNF678 PTX4 SET LDLR PTPN23 PEPD HBZ NFATC4 PBX1 NT5C2 HDAC5 CHMP4A SSBP4 CPNE7 FBLN5 RBP5 SYT7 SLC25A28 PABPC4 KCNJ12 TMEM14B ZNF606 NFIC WDR81 PPDPF BCAM ILRUN SMAD1 DDIT3 ZCCHC24 KCNA7 CIAO3 EFHD1 RAB44 USB1 ACKR5 COMP OXSR1 TBXAS1 CLSTN3 FOXF2 RAB1A B3GAT3 CLASRP POFUT2 DUSP8 NFATC1 LSM3 LOXL1 HABP4 SPATS2 UQCC3 CCDC57 ZNF57 CAMSAP1 ANK1 SLC45A1 NTN5 MTRFR ELP6 H2BC11 PCBD1 BCL3 DPH2 ZNF222 CNMD ZNF319 OSER1 RNF41 CEP68 LAPTM4A ARID3B NIPAL3 PHC1 RAB29 CHRM1 GATB SCD STN1 IFRD2 ZNF497 CRAMP1 SLC75A1 GCC1 SRP14 EIF2AK4 LARP4 NDN IPO4 CCL2 IFITM3 PRR7 CAMKV PPARD ZNF441 CHADL GFER NUCKS1 MGMT GDF7 FAM53A ARV1 FARSA TMEM14C TACC3 CENPM IFITM1 GRB2 ATG101 ZFPM1 STARD3 MAP2K4 RCN1 ZNF721 CALR NELFA PGAP3 DHPS GNAI2 RGS19

Column: LSA-2023-01962_TableS4.xlsx-GWAS_ZDNABERT_sQTL-Mapped_genes
Genes (28): ANK1 ATP6V0B SSBP4 FUT2 CCDC57 TTC13 PGAP3 MGMT CHADL SRP14 IFITM3 MYBPC3 PTTG1IP ILRUN FGFR3 SCAP AP2A1 NFATC1 MMP15 CDKN1A SHMT2 DNM1 TNNT3 LDLR IGF2BP3 SNAP47 ZFYVE21 RPL3L

Column: LSA-2023-01962_TableS4.xlsx-GWAS_ZDNABERT_sQTL-gene_name
Genes (58): SNAP47 TMEM14B ROM1 PPDPF LBHD1 USB1 TSPAN31 NR1H2 FBXO22 BRICD5 TNNT3 NFATC1 KIF9 PGAP3 ATP6V0B AKNA BAX L3MBTL2 FAM193A SPATA32 KCTD20 OGA PTTG1IP PDZD7 MRPL4 VPS37B TMEM14C EPOR SLC6A6 PSME2 KLC1 RPL18A PCK2 SCUBE3 IFITM3 IKBKB GPR176 ARV1 HLA-DPB1 B3GAT3 MGMT ACP2 DCAKD COQ4 CCDC57 CIAO3 TACC3 STX5 ZSWIM9 MMP28 CSPG4 ERVK3-1 EHD2 IL6 SPMIP8 POLR3H YIPF3 DNM1

Column: LSA-2023-01962_TableS4.xlsx-GWAS_ZDNABERT_edQTL-Mapped_genes
Genes (119): ADAM19 CLYBL KLHL29 ATG101 ARVCF LRP8 HHEX SLC12A5 ZYG11A CYP2A6 KDM4B FANCA FAM53A BMF SFRP1 KLC1 COL27A1 TERT HK1 BCL3 SYNGAP1 NXPH4 PNPLA2 SHMT2 SYNDIG1 PEMT TSPEAR APOE NFATC4 PAX7 MYBPC3 AMZ1 EMP2 CEP68 SSU72 SSBP4 ANAPC2 SCARF2 FADS2 OPA3 IFRD2 NDUFA11 ATP6V0B GPR35 KCNN4 HGFAC TMCC2 H2BC7 GJD3 BRD3 TNFSF14 SOBP TBX21 GAK IFITM3 MIEF2 RPL3L PLCG2 SPI1 COL6A2 S1PR4 AFAP1L2 MAPK8IP3 ALPK3 PITPNM2 HOXC4 PFKFB4 ABCB9 GGT1 KIF1A SLC4A2 CHADL ZC3H4 FBRSL1 PDAP1 PHF21A ANK1 PTTG1IP PHYHIP SMYD3 PEPD AP2A1 CAMK2B SLC45A1 GFI1 INPP5A HBM PLEC SMARCA4 HOOK2 LRRK1 PGAP3 FGFR3 WDR90 SH3PXD2A AP3D1 IER2 ZC3H7B LDLR PCSK6 FUT2 RELA PDIA2 MAPK1 P2RY2 BCAM SRP14 ZFYVE21 SCAP CCND1 OPRL1 ARID3A KLHDC7B OXSR1 DOK7 CCL25 TUBB3 DNM1 SLC37A4

Column: LSA-2023-01962_TableS4.xlsx-GWAS_Experimental_edQTL-Mapped_genes
Genes (31): FGFR3 MAPK8IP3 TBX21 GJD3 CAMK2B RPL3L KLHDC7B DNM1 TSPEAR RFLNA TMCC2 NXPH4 FADS2 GAK BCAM HGFAC ANAPC2 HHEX ADGRD1 FBRSL1 AMZ1 KLHL29 CLYBL P2RY2 CYP2A6 ARID3A NDUFA11 CHADL SCARF2 MIEF2 PLEC

Column: LSA-2023-01962_TableS4.xlsx-GWAS_Experimental_eQTL-Mapped_genes
Genes (16): RPL3L NXPH4 HGFAC TBXAS1 PKD1 GAK FADS2 FGFR3 DBN1 TNNT3 DNM1 HHEX CHADL BCAM P2RY2 MAPK8IP3

Column: LSA-2023-01962_TableS4.xlsx-GWAS_Experimental_eQTL-gene_name
Genes (27): PRR7 TNNT3 KCNJ12 SLC75A1 CRAMP1 ARHGEF25 PTX4 DNM1 ACKR5 NDN MRPS34 BCAM RNF41 KIF11 SET WDR81 CCL2 CLASRP TBXAS1 CAMSAP1 IDUA SYT7 NELFA ZNF721 CHADL RCN1 DDIT3

Column: LSA-2023-01962_TableS4.xlsx-GWAS_Experiemntal_sQTL-Mapped_genes
Genes (8): C11orf21 DNM1 CHADL FGFR3 RPL3L TNNT3 MIEF2 ANAPC2

Column: LSA-2023-01962_TableS4.xlsx-GWAS_Experiemntal_sQTL-gene_name
Genes (10): COQ4 TNNT3 FAM193A ANAPC2 BRICD5 TOP3A L3MBTL2 DNM1 POLR3H TSPAN32

Column: LSA-2023-01962_TableS6.xlsx-Experimental_by_Gene-hg38_kgXref_geneSymbol
Genes (105): NKX6-2 HES7 IL17RC GJC2 ADSS1 SLC12A5 KRT17 TMEM240 NYX SCARF2 RBCK1 LAMB3 CAPN15 RYR1 LTBP2 SOX9 CHST3 UMOD CYP1B1 SOX18 ZAP70 NR5A1 ALOXE3 DES CDKN2A SHH SLC4A11 PIEZO1 LMNA AMH PITX2 SLC34A3 RAX ABO DCPS GAMT NR2E3 HSF4 UNC13D CLCN2 PC CEBPA SOX10 RTN4R POMC XYLT1 CHSY1 VWA1 GRM6 PLEC PITX1 WNT1 IDUA TBX1 GRHL2 POLR2F SACK1H WFS1 NEUROD2 GDF6 SEPTIN5 MYH7 KIF7 SIX3 MYORG GP1BB INF2 ATOH7 CYP21A2 COL6A2 ITGA2B FKRP ADAMTSL2 SCAMP4 ABCC8 RECQL4 HBA1 NKX3-2 FGFR3 ADAT3 TWIST2 NKX2-1 TERT MC1R KLF1 CRYGD LTBP3 MYT1L TH NPHS1 ASPNAT DLL3 APOA1 IRX5 COL6A1 MNX1 PRPH ALG12 ADAMTS10 SMAD6 GCK TCF3 FOXL2 NOTCH1 DUSP6

Column: LSA-2023-01962_TableS6.xlsx-Experimental_by_OMIM-Gene
Genes (83): VWA1 TBX1 PITX2 SACK1H ZAP70 CHST3 ADAMTSL2 MYH7 MNX1 FKRP CLCN2 CHSY1 CDKN2A CRYGD TCF3 SLC12A5 ADSS1 HBA1 COL6A2 NKX3-2 GCK TMEM240 LAMB3 NKX2-1 RTN4R APOA1 GJC2 MYORG RECQL4 GDF6 FGFR3 SHH NKX6-2 ALG12 NOTCH1 TERT LTBP3 IDUA COL6A1 SOX10 ASPNAT XYLT1 PLEC HES7 PITX1 IL17RC RBCK1 FOXL2 NR5A1 SIX3 SCARF2 RAX SLC4A11 PC CYP21A2 GRHL2 POMC PRPH ALOXE3 DCPS TH LTBP2 SOX9 NYX ITGA2B LMNA INF2 SLC34A3 DES HSF4 WNT1 CYP1B1 CAPN15 TWIST2 MC1R GP1BB KRT17 SMAD6 SOX18 PIEZO1 DUSP6 ABO GRM6

Column: LSA-2023-01962_TableS6.xlsx-Predicted_by_Gene-hg38_kgXref_geneSymbol
Genes (323): PAX9 NR2E3 SPTAN1 F10 TWIST1 MKS1 LRSAM1 LAMB3 LTBP3 IBA57 CPE PRMT7 RBCK1 CHST3 ADAMTS13 MAG PRODH PTPN23 USH1C CDT1 SIX3 EEF1A2 GNAS VHL COASY CD79A NOP56 PRF1 KLF1 COMP EFEMP2 SMIM12 MTOR MYT1L KCNQ2 FGA ALOXE3 ADAMTS10 RYR1 HSD17B3 SLC5A5 PC TRAF7 PRSS1 ADAMTSL2 APOE RAD9A TELO2 ABCC8 HSPB1 ZFPM2 APOA1 ADAT3 TERT ZNF408 DCX TP53 TUBB3 NKX3-2 RAX GP1BB CLCN2 ESPN LRP5 INF2 STAG3 UROS GAN MYORG TCF3 NYX MYH7 TGFB1 FLNA MAFB GSTZ1 POMC CAPN15 SCN5A TBXA2R PPP2R1A ZIC3 GLRX5 SPARC SGSH CFC1 MEFV VARS1 FKRP IL17RC GDF6 ARPC1B AMN COL6A2 JAG1 VKORC1 TRPV4 CCM2 EXT2 LCAT DDX41 COL6A1 TH NOTCH1 KISS1R GRM6 RAPSN GAMT DNMT1 ADSS1 PRKAG3 LPO CEBPA AK1 SLC4A11 GFAP PDX1 COL5A1 IDUA STAR MYBPC3 PRPH2 GPR68 ZAP70 PLEC AMH RTN4R CBS SDHA SLC34A3 MATN3 RPSA PRPH TUBB8 NKX6-2 FGFR3 ANK1 KCNK3 TBX1 NANOS1 WARS2 SOCS1 SEPTIN5 TNFRSF4 SSTR5 DNAAF5 SACK1H PNPLA2 MC1R CRYGD JUP KCNQ4 HBA1 LGALS2 FLCN LMNA LTBP2 PRDM12 CERS1 NKX2-5 SHH SOX10 CYP21A2 PEX26 B3GALT6 TMEM91 ELANE ATOH7 GALNT12 ADA HOGA1 GRN NTRK1 MYF5 NPHS1 SSR4 SOD1 ZIC2 HBA2 CFAP65 SLC7A9 GUSB TUFM ABCA7 SYN1 RTEL1 PMPCA NDE1 PCCB TWIST2 INS WFS1 DLL3 RMI2 DYSF CORO1A G6PD PCYT2 PRICKLE1 MYO7A PAX3 ITGB4 ALG12 KCNJ2 VWA1 AP5Z1 WNT1 ACAN UNC13D GNAO1 IL4R GTPBP3 ROGDI TRMU ABO EMD PIEZO1 AVP WT1 HPSE2 FARS2 GCH1 CYP1B1 POLR2F MNX1 HRAS LDHD HES7 OBSL1 INS-IGF2 GDF1 UMOD XYLT1 PAX4 GLI2 CHSY1 PNPLA6 SCAMP4 PXDN KCNQ1 SMAD9 OPA3 GCK SCARF2 DUSP6 CFD CLCF1 CANT1 SOX9 KIF7 TMIE ATP13A2 LTBP4 PHGDH CHRNE CEBPE DNAI1 SMAD6 TP53RK GPR143 NFIX IRX5 TMPRSS6 MPRIP RECQL4 NKX2-1 MYO5B FOXL2 ASNS DDX11 POR GJB3 NR0B1 GALC LIPT2 GATA4 SOX18 GMPPA ALDH4A1 HSF4 SLC12A5 TJP2 TAFAZZIN NEUROD2 NR5A1 TMEM240 EDA POMT1 MRPS34 MYCN KCTD17 PDZD7 ZNF513 MYH11 DCPS SLC67A1 SUN5 DHODH PMM2 TNXB GRHL2 DES MSX1 PALD1 GOT2 EFNB1 ROR2 PITX1 TXNL4A AIP AMPD2 SHROOM3 XPC PTCH1 RARA ABCD1 SUMF1 RCBTB1 FOXP3 TUBGCP6 MSX2 ASPNAT FGF8

Column: LSA-2023-01962_TableS6.xlsx-Predicted_OMIM-hg38_omimAv_geneSymbol; LSA-2023-01962_TableS6.xlsx-Predicted_OMIM-hg38_omimAv_repl1
Genes (311): CYP1B1 KISS1R MRPS34 HSPB1 RYR1 GLRX5 KCNK3 PAX4 PXDN SLC12A5 CFC1 UMOD SHH MSX1 SDHA CAPN15 MSX2 UNC13D NANOS1 GJB3 KIF7 FOXL2 PCYT2 ZNF408 GUSB PRSS1 ZIC3 HRAS STAR DLL3 STAG3 PIEZO1 TRMU LAMB3 TRAF7 ADAT3 PEX26 HBA1 TJP2 HPSE2 ADAMTSL2 TUBGCP6 NKX2-1 RPSA PC VARS1 PRDM12 DNAI1 TUBB3 VHL CFD HES7 TRPV4 SCARF2 HSD17B3 DNMT1 SLC5A5 JUP TNFRSF4 CDT1 PHGDH HOGA1 SGSH KCNJ2 SLC34A3 SSR4 MYO5B ADA JAG1 NTRK1 ROGDI FOXP3 LTBP3 GLI2 TMPRSS6 PAX9 ASNS GSTZ1 ADAMTS10 DRD5 TUFM CEBPE NR0B1 ATP13A2 WNT1 FGFR3 F10 MYORG IBA57 ABCD1 ACAN LRP5 POMC TGFB1 POMT1 NKX2-5 SLC4A11 ALDH4A1 TBX1 SLC7A9 NFIX DHODH CYP21A2 NKX3-2 ABO PRODH CCM2 FGA GMPPA DCPS SOX10 VWA1 PRKAG3 CEBPA INS SMAD9 GTPBP3 MKS1 CHST3 PDZD7 MYH7 AMN MYBPC3 SSTR5 GPR143 ADSS1 CD79A SPTAN1 AP5Z1 PTCH1 ADAMTS13 PITX1 TMEM240 TAFAZZIN LIPT2 SUN5 NKX6-2 IDUA PNPLA2 FARS2 IL17RC KCNQ2 SPARC FGF8 KLF1 GATA4 APOE CFAP65 AIP GRHL2 OPA3 TWIST2 LTBP2 IL4R CHRNE ZFPM2 COL6A1 PPP2R1A MYCN PCCB ABCA7 GFAP GAMT CORO1A PAX3 GOT2 NR2E3 SCN5A LMNA PRPH SLC67A1 NOTCH1 COMP ANK1 RBCK1 GPR68 PLEC CANT1 WT1 RCBTB1 AMH UROS PDX1 GP1BB ROR2 EFNB1 PRF1 MAG TMIE GRM6 EEF1A2 INF2 WFS1 CPE RAPSN B3GALT6 TXNL4A GCK LTBP4 IRX5 FKRP GCH1 KCTD17 ATOH7 MC1R MATN3 AK1 AMPD2 DCX G6PD MYO7A LDHD KCNQ4 MTOR MYH11 PTPN23 GNAO1 FLNA PRPH2 RAX SYN1 CRYGD SOX9 LRSAM1 DUSP6 CLCF1 PMPCA LCAT OBSL1 PRICKLE1 NR5A1 CHSY1 SOD1 SACK1H COL6A2 TP53 GALC TWIST1 SMAD6 NOP56 AVP ALG12 GRN CBS ZNF513 RARA RECQL4 XYLT1 USH1C PMM2 NEUROD2 MYF5 EDA HBA2 COL5A1 SOX18 TCF3 EMD TNXB DDX41 SOCS1 SHROOM3 MNX1 KCNQ1 HSF4 GDF1 TUBB8 POR RTEL1 FLCN CLCN2 MYT1L DNAAF5 EXT2 TH XPC TELO2 DES ESPN PRMT7 ALOXE3 TBXA2R COASY RTN4R ASPNAT ITGB4 GALNT12 DDX11 GDF6 APOA1 LGALS2 SUMF1 ARPC1B GNAS VKORC1 GAN DYSF ZAP70 ABCC8 SIX3 MEFV WARS2 ELANE TERT ZIC2 NPHS1 NYX PNPLA6 TP53RK MAFB EFEMP2

Column: LSA-2023-01962_TableS5.xlsx-Lung_Cancer_Z-DNABERT-Target_Gene
Genes (1356): COL14A1 CEP97 EFHC1 SERPINH1 TAPBP SYAP1 LRRC58 C3 FOXRED2 KRABD2 SLAMF7 C3orf38 ARHGAP26 YME1L1 ENTPD5 XPOT RDH11 SF3B3 SFTPB RBBP9 EEF1AKMT2 BMAL2 VPS52 MTR HEATR5A SPINDOC KLRD1 GK5 GTF3C2 C2 DNM1L PHACTR4 IQSEC2 VDR ZNF600 VPS26B TNFRSF9 PGPEP1 SOAT1 AEN KCTD20 IVD IRAK2 TMF1 CHEK1 C1RL SFXN1 CLINT1 RIGI PURB PVR PEX13 MIS12 ZNF875 NUP43 PRIM1 LRRC36 POLR1E GPC6 RASSF1 CDK10 SERPINE1 MC1R MCRIP1 SLC24A1 VMAC PSMC4 FUT2 GET4 PARP14 SPCS3 STOM ZNF468 ZNF845 ZNF808 NGEF OIP5 ECHDC2 SLC12A6 BCAS3 FHOD3 RAP1GAP2 AURKA LONP2 KANK2 ICAM1 NT5C2 VPS13C ZNF671 POLE2 AAK1 ZNF543 MCM3AP OBSCN AASS RGS20 HFE CEP78 CLTC TNFSF10 SPTLC2 TMEM127 ALDH3A2 ALKBH4 SPACA9 MESD LYRM7 RRM2 STK38 GLS PAQR5 BST2 FGD2 COQ4 MED28 NICN1 SGCB FAM178B BCAS4 SAV1 C21orf58 NFAT5 HSH2D NAT9 SIN3B FKBP14 RSKR TPM4 BMPR1A CSE1L NR2F6 MFN1 ZNF460 LRRC56 LNPK F2R SYT11 ZYG11B EGLN1 SERINC2 NUP85 PDCL HOOK3 PRKAR2A TOP3A DCAF8 OSGEPL1 ERAP2 SMYD4 SHC1 L2HGDH ATP5MC1 DTX3L SPIRE2 SSR3 CXCL13 ICMT MED18 TOMM40 AK3 GTPBP10 ARF3 KCTD7 SLC15A2 SSR4 GOLGA3 ITPRIPL2 NIF3L1 CDKL1 TCTA SPIDR NEDD9 GNL3L PLEKHA2 RPS27L NOCT IKBIP PNMA2 ATG12 KIF1B ZNF500 TNS4 GOLM2 TMED4 FDPS TRIM59 ELP2 TRIM16 CMBL ZNF37A CD40 CD38 PPP4R3B PRKCI GPAT4 EIF2S3 NCLN SINHCAF CNOT8 LDAF1 GNPTAB OPRD1 SLC26A2 GANAB ITGA3 RNASEH1 ADAMTS4 RFC2 SRFBP1 GSR WDR5 RFWD3 JAK3 FASTK LYPD1 RAB11FIP1 EEF1A1 INTS15 RCC2 MINDY1 RTN4 ANKRD10 THEM4 RNF207 ATAD3C SRP54 RND1 C11orf58 FKBP1B FURIN HLA-E PPP1R12B LZIC ARFGAP2 C9orf85 TAF11 PBLD TRIM56 PSENEN ESAM RPS20 OAS3 SCNN1A FKBP9 CDC42EP5 FCF1 FNTA MISO1 XIAP TMEM192 PLA2G10 ZBED8L HINT1 IGFBP3 ZNF718 TMT1B IL17RB LYRM2 SLC20A1 RNF141 GPR157 AKAP9 MSMP HUNK INPP5B DCPS DCAF11 ZNF880 GALNT6 FOXK1 TMEM278 TMT1A ZNF329 PECAM1 LLPH MRPS21 MDM4 MACC1 PRKAA1 VPREB1 RPP14 DFFA GTPBP3 APOL1 RPS19 DYNLL2 NCBP3 EIF2B1 KIFC1 MGAT4A TCTN2 NEIL1 PTK6 UBA1 ACTR6 DENR RPL13 UGGT2 GAL3ST4 TTC9C CENPN SPAG9 IL27RA TMEM41A TOR1AIP2 TMEM45B SNX1 B4GALT7 ZNF652 GLG1 LPP IFI6 ZNF74 CENPL BCAS1 UPP1 ELAPOR1 COX18 WSB1 ANKRD52 ZNF107 APOBEC3F PNMA8A EIF3L GMCL1 QRSL1 NLGN2 RPL37 CATSPER3 ZNF566 IFI44L MPV17L ASB13 STX4 MMP15 ARSA SMARCA4 TMEM156 HLA-DOA ARHGAP1 MRTFB BTN3A1 EIF3I SNRPD3 UBXN4 COPA VPS4A GIPC1 AP1S3 ATF7IP GATD1 MRI1 MEAF6 NPHP3 FHL2 TRIR SNX20 ZNF337 POLR2J3 KCNE3 ESYT2 TMEM130 CCNG2 PRKCSH FKBP11 CD47 C1QC MYO3B POLR3H SNAPC3 FADS1 PHC3 STAT3 TIMM50 HSPA5 SIKE1 DPH3 SHPK EZH1 MUC20 COX7A2 KSR1 IMPACT ZNF710 FGFR1 PLIN3 RAB11FIP3 PI4K2B PCDHB16 FBXL20 MEGF9 CDK5RAP1 LILRA6 PCP4 DENND1A PDPR SPATS2 CALCOCO2 VPS26C ZNF669 TMEM41B GBP4 RSAD2 NSUN4 TOP6BL CXCL14 ZNF791 NDE1 POU2F3 ESRRA H2AZ2 MTPAP PPP1R3E TEKT2 FBXO27 SACK1E PFAS CERT1 GNPTG MRPS23 PMS2 MS4A7 ACBD7 IDH2 LIAS EEF2K DHTKD1 FIS1 YJU2B WAC NDUFB1 RNF144B POLR2D ZNF440 ZNF431 CDAN1 KLHL27 GMPS HCLS1 WDR6 TSLIG3C RNF114 MAP4K4 PIWIL2 ZNF789 FLAD1 FHDC1 TRIM38 LY75 AGAP6 ZNF562 ZDHHC9 PDE12 HIF1A SLC66A1 CC2D1B MAVS PPIE NASP CSNK1A1 HGSNAT IFNAR1 SSH1 SNTB2 TLE3 VSIG1 MTDH TGS1 STK32A CNPY2 MED29 GFPT1 PTGR2 PRPF4 CLCC1 PGK1 ARSK PCYT1A TMEM50B GNE MFSD2B TMEM106A LSM7 BCL3 STEEP1 SLC25A32 GALM CCNDBP1 TACC2 ACOX1 SMARCA1 RBPMS ZNF14 ZNF462 CFLAR SLC16A5 GRB2 HCFC1R1 LAIR1 UGGT1 NBPF1 RPL30 KRTCAP2 PRR11 SPG7 STAMBP SYNJ2BP CALCA BYSL VKORC1 MALT1 DSEL KIF1C NIBAN1 VPS53 LRP11 PACS2 GJC1 PTGIS MYORG CLDN18 COPB1 KLC1 ADGRE2 PIGO TBX19 DAP3 FANCD2 SOX4 CYCS ABHD11 CTSB MYO19 TERF2 MFAP4 AGMAT PDE6B HAUS2 KCNJ8 ITPA ZNF518A TMEM91 WTIP RBMS2 STK10 DUSP18 RBSN SERP1 RBM5 MRPS17 DCAF16 HAVCR2 R3HDM2 STX6 OSTM1 SLC9A7 MELTF EFNA1 KREMEN1 DPYSL3 TLK2 DNMT1 MRM2 RARRES1 CSF3R PATJ TRAPPC3 RINL CIITA COQ10B C17orf67 GNB5 HERPUD1 TTF2 ZNF623 MXRA7 REEP3 CYB561D1 DENND4C WDR90 EIF2AK2 COG3 PDP2 GXYLT2 ZNF701 TMEM268 GPCPD1 PLSCR1 AZIN1 APBA3 PCCA SEMA6C RAD1 HNRNPF TMEM170A OPTN HEATR3 SEC13 NUDT16L1 PLK4 ANAPC7 METTL2A TRIM14 RPS29 LIMD1 CWF19L1 GBP3 RACK1 CALU GPR153 PCYOX1 PCGF3 ZDHHC20 TMEM33 RD3 ST3GAL2 CCNI SLC12A8 TMC5 CENPH CCDC120 MRPS30 ALG9 PSMB2 ST8SIA4 SEC14L4 PAICS MCAT ZFP90 ANO4 RPL23 ERBB3 TGM2 FAABTP ZNF813 UBE3C DTWD2 MBD3 SERINC1 NUDT4 MET UBXN2A XBP1 CTSS NAMPT NUP155 MRTO4 ZNF429 ABCC1 NOP58 DPY19L4 MCCC2 CFD ANAPC16 CCNYL1 MTUS1 SLC38A10 YY1AP1 WDR86 SLC11A2 ALG1 SLC25A16 RPS9 ZNF397 IL11 PTPN18 ZNF761 TCF7L2 BICRA MRPL52 PLCXD1 SERBP1 HACD2 WDR12 SLC35E3 PHLDB1 SLC25A15 SEMA4B ZNF117 FARSB CTSZ MYO1C CTSE GNMT EXOC8 TKT SRP9 TMPO GSPT1 COQ7 GNPNAT1 METTL2B MRPS22 VTI1A MGRN1 ITSN2 GRAMD1A FLCN LEO1 MAGT1 BLCAP HAPSTR1 DAPK3 DNAL1 CTSA MFSD11 STMN2 LGALS3 FAM20B DLGAP1 H2AC6 MICA ACBD5 RNF212 SURF4 PHAX ERO1A GPI UPF3A BCL10 TRAF5 ACYP2 MRPS27 LYNX1 TARDBP RPL27A SAMD5 LIMS1 TNFRSF25 IGBP1 HSD17B12 ZNF668 BFAR STK4 DPY30 CD24 CASP6 ZNF626 BPHL AGFG1 SCPEP1 SLC2A6 APOOL ADAP2 TRUB2 IL17RD MRPS10 H6PD ZNF417 TAB3 IL10RB MICB RSL1D1 SLC35F2 TNFRSF1B TOR1AIP1 PSPC1 APAF1 LPIN2 CAVIN1 CHURC1 ARRDC1 RGS5 SNRNP27 RAPH1 S100PBP CDH1 PKD1L1 TEP1 ADAM19 WDR4 TMEM119 ZNF264 SYMPK APOBEC3C PLEKHG2 FBXO34 DRAM1 CYP20A1 SOD2 GCLM DCUN1D4 SULT1A2 PPIL3 CDC5L NXN ZSWIM7 GABPB2 RSRC2 KIF3B LANCL1 ARSL CAPS GDPD1 RPA3 SLC60A2 LRCH3 YY1 SIRAL2 TM4SF1 PEX26 TAF15 DDX19A CNPY3 HELLS GTF2F1 TM7SF3 C2CD4A TPMT AVEN PLA2G12A ARSD ARSB PRR15L TGOLN2 GM2A VHL CHD3 SLC2A11 ZNF580 NDUFS1 GATC ZNF713 SLC25A43 MREG UBA2 GGT1 BKGD ZKSCAN1 CD46 SSR2 ABL1 QNG1 ATXN3 AOPEP C14orf119 UBXN7 TAF8 DDX52 USP22 RPL37A ZFP30 BRI3BP ARPC2 ZNF785 CATSPERG RNF149 SSBP1 CDC6 GTF2H3 HOPX DDOST TCHP ECHDC3 ZNF552 PPP2R1B ZCCHC10 PPFIBP1 SHE TFDP2 DNAJC22 ZNF528 RNH1 REPS2 TMOD3 ST3GAL5 HSDL1 NPLOC4 MCM8 N4BP2L2 CBFA2T2 GRWD1 FLNA CPM BSDC1 TRIM72 RINT1 VPS41 CIAO2A NPTX1 GGT5 ZNF101 ALDH16A1 LARP1B SERAC1 DGCR8 HSBP1L1 FBXW8 DMAC2L METTL8 CD209 BRCA1 LY6G5B KCNMA1 INTS7 MDM2 MOAP1 PCCB FN1 SDHAF4 NAAA RNF19A NFATC2IP ELF1 SLC30A4 CAVIN2 POFUT1 SANBR SLC20A2 EIF2AK4 TMEM165 DNASE2 NCSTN ADA2 DHFR ARIH2 ZNF696 PLIN5 MTRF1 NOM1 RPS23 ZNF276 SYNRG CRIPT SSU72 ABCC3 LTAP1 SKAP2 ZNF544 ZNHIT6 CYB5B CSAD ELF3 SLC31A1 MSR1 ARPC1B PSPH GK RABGEF1 ZNF621 WIPF2 CALR KIAA1143 VEGFA ADAM8 TRIM5 DOP1B ANKDD1A LZTS2 GSTM5 GON4L RHOA PSMA6 CCDC69 SNF8 SLC38A7 ZNF69 SH3BP2 RBM39 SCIN SULT1A1 POGLUT3 TAF13 TXNDC11 TIA1 FAM114A1 ARPC1A TRIM69 FAM177A1 ENOSF1 AGTRAP PRPF3 LYST ZFAND2A IRAK1 DNAJC3 NDUFV3 ITGB3 GLTP TXNL4B ZBTB3 TP53 GSDMB CCDC125 SIPA1L1 C1GALT1 SF3B2 IDUA FPGS SLFN13 CYP2C18 IYD KRIT1 PXMP4 ICAM4 DUSP16 RPL14 IRAK4 MCM4 MRPL30 LRRC57 DBT TSPAN14 IFI16 MX2 ERAP1 SGTB ZNF160 PGAM5 TCEA3 AHR C6orf132 OPA3 PGC EMP2 CYP4F3 NUCB1 TNFRSF10B TUBA1C CAPN8 ULK1 MRPS16 TOR1B RHOBTB3 TRIM65 POLG2 SPC24 ISG20L2 SKA1 CPSF6 EIF2S1 TUFT1 TSNAX PIK3C2B PLPP5 ANGPTL4 RBM3 VWA1 SLC19A3 OTUD7B DOK4 TMEM97 C4BPB YWHAB ADAT1 SPN ZC3H14 UFD1 HP FASN ELOVL5 PLBD2 RFLNB RPS13 MAPK1IP1L PAWR STAT2 FAM3A ARHGAP11A CDC27 CCL28 INTS11 GTF2H2C DCTN5 POFUT4 LAMP2 LIF BTN3A2 CINP CBX5 PRXL2A PSMA5 MRPL20 TUBA8 TGIF2 ACTMAP ATP13A4 MFSD2A TRIM27 C22orf39 SACK1H ZNF639 RAB29 AFMID VKORC1L1 NUCKS1 SNED1 LTBP3 CYTH1 IKZF3 PANK2 SCAMP4 HP1BP3 ZNF587 APOBEC3D MIGA1 ITGAX S100P DAPP1 PCBD2 RGL3 ZNF611 PPP1R1B TBK1 MPV17 FTO PKD1 ZNF529 TMEM120B GOLPH3L UQCRHL ZNF619 RPAIN ABCC5 NLRC5 STX2 PLAUR TYMS ECE1 CASP8 SNAP29 SAMHD1 RAB1A RUFY3 ORAI2 RNF213 ZNF83 XPNPEP3 GCNT2 NGRN VPS36 ABHD2 CLN8 ZBTB24 TCP11L1 PSMD5 BAG5 UBB DGKA LRIG3 STX16 MAP3K13 CHRAC1 KLHL6 AP4S1 SNAPC1 SLC17A5 TNFRSF10A ZNF320 LMAN1 NBPF9 ZNF714 ZNF747 RBBP4 DARS2 CSRP1 RAB2B ABCF3 BTBD2 APOL6 ACER3 SSR1 LTO1 PCF11 DNAJA1 CNP ATP5MC2 RBM8A PIP5K1A MAPK15 MBD5 GAS7 SLC68A1 TMPRSS3 GPNMB CRISPLD2 KCNK6 CASP10 MAFK TXNDC15 ETS2 PPM1K PPIA TIPE1 CCNB1 IDS QPCTL SPRING1 PIGM KPNA6 HSCB LONRF3 CAMK1D PMP22 POLH PDK1 RNF216 RRAGD SLC25A3 GSTO1 USP8 LRP5 RIOK3 SFXN2 CCAR1 MAPKAPK5 HIF3A IL17RA CA13 BUD23 GLDC HSPD1 CHMP4C CACNB1 USP54 HNMT ZNF90 EMP3 PIGX C15orf40 TNFSF9 SAXO2 ZNF780B HSDL2 NAA40 GINS1 GGCX BPNT1 PTGR1 ZNF841 CSNK1D H1-4 FBN1 RIPOR2 ZNF707 PTPN14 PRRG4 IL12RB1 DNAJC24 PROSER3 XTBD1 XAF1 EXOSC6 MMACHC NUP42 YIPF4 HSD17B1 PSME3IP1 C2orf68 MPHOSPH8 F11R CLEC7A ARRB1 MANSC1 CDK9 CCNB1IP1 CXCL16 MYH14 AKIRIN1 XRCC2 SLC25A45 UBLCP1 POLR1B NMRAL1 SLC35A3 DAPK2 PAPLN PSAT1 PECR MRPS15 TMEM38A CPNE1 ARL16 RNF24 DRC8 PLEKHB2 MYO6 MED6 PRODH GMEB1 GINS4 SCAI ZNF141 UGDH TXLNG LAMP3 DNAAF10 PPP1R13L CERK NDRG3 CENATAC NEIL2 TXNRD1 CRTAP CPT1A C6orf141 NDUFB7 RPL23A LFNG SLC16A4 ALDH3B1 ZDHHC4 CRCP ZNF573 SUV39H2 PROM2 GLB1L3 KCNJ14 PGS1 ZMIZ2 ABHD3 TRMT2B NOL9 FGD6 HLA-DQA1 ENTPD4 B2M GEMIN6 OASL ZNF91 HERPUD2 SDR39U1 EMILIN2 SLC35E1 CHCHD1 EXOSC2 MORN1 MEGF8 SNX21 NUDT19 XPO1 NDUFC2 ZNF708 FOXK2 TTC21B NRIP3 SLC25A29 TIMM29 LRP10 GNS RPL7L1 USP4 SGPP2 NIP7 PTGS1 GLRX3 GDF15 GNB4 RDH13 IFNAR2 LHX4 GSTCD SFT2D2 CLPX MX1 GPR132

Column: LSA-2023-01962_TableS5.xlsx-Lung_Cancer_Z-DNABERT-Gene
Genes (1215): VPS53 RND1 CRTAP CINP GRAMD1A GJC1 BTN3A2 RPL23 ACOX1 CTSZ ZNF500 UBB TUFT1 KREMEN1 SAMD5 CYB5B HAVCR2 RGP1 TMPO ANAPC7 CIAO2A ELP2 SFXN2 ZNF714 PSENEN AP1S3 TAPBP CDK10 PTPN14 GLG1 FLAD1 RABGEF1 TMEM91 MICB SOD2 SHC1 GATD1 ETS2 SNF8 SNAP29 NDE1 C14orf119 DCTN5 AASS C1QC TAF13 SGTB SOX4 ABHD3 KIF1C UBXN4 TMEM45B OSTM1 POLR1A MDM4 SEC14L4 S100P ZNF417 MED18 RFWD3 ABCC1 HERPUD1 POFUT4 IFNAR2 GCLM ZNF813 CRYBG1 SPCS3 NEIL2 WDR5 CHRAC1 IQSEC2 CENATAC LRCH3 AURKA IL12RB1 DNAJC22 MXRA7 BICRA KRABD2 PANK2 ZNF789 GNB4 CDC6 ZNF639 ARIH2 BAG5 GPNMB STAT3 PIGX GMCL1 HNRNPF DNAJC3 PPIE MINDY1 PROM2 ALDH3B1 PRXL2A DNAL1 PCYOX1 INTS7 AGTRAP SH3BP2 MRRF SSR2 RPAIN DAP3 TTF2 ZNF652 GPR132 SPAG9 ADAM8 MRPS10 CWF19L1 NBPF9 RPL37 AKIRIN1 GABPB2 CA13 CCNB1IP1 CTSS RPS23 MRPS21 MRTFB S100PBP PEX26 NUP43 GNPTG STAT2 SURF4 PRPF4 CCDC120 RPA3 CBFA2T2 MYO1C YWHAB H2AZ2 ARSB APOBEC3D ATXN3 MET COQ10B NUDT19 ZMIZ2 PAICS RRM2 NASP DPH3 CYCS TMF1 RCC2 BCAS3 CAMK1D APBA3 DPY19L4 RPS27L RACK1 SAV1 PCBD2 ZNF518A IL17RD TAF15 APOL1 ESYT2 CHD3 SLC9A7 WDR90 SCIN VTI1A ZNF320 RRAGD EXOC8 AZIN1 ATP5MC2 POU2F3 CDC42EP5 RPL13 ZNF671 GIPC1 DTX3L PCDHB16 C17orf67 TXNDC11 RPS19 PGPEP1 PLEKHA2 TRIM56 C3 SSR3 RNF144B SNX1 STAMBP CALR CEP97 SFTPB PDCL SIKE1 TEP1 FAM177A1 PACS2 KIFC1 TMEM119 KRTCAP2 MFN1 UBA1 CIITA ZNF83 SLC25A16 GAS7 LRP11 ZNF626 ADAT1 KCNJ8 LRRC36 ARPC1A SKAP2 AGO3 CC2D1B SMARCA1 KCNE3 ACTR6 NT5C2 SCNN1A ANKDD1A SYT11 FHDC1 VPS4A C4BPB RGS5 GMEB1 MTDH LGALS3 PDK1 NICN1 PGK1 WIPF2 INTS15 MCRIP1 TUBA1C RAP1GAP2 PDE6B CPSF6 NDUFB1 ELAPOR1 MX1 PLCXD1 XTBD1 ARRB1 SLC60A2 FLNA SULT1A1 HLA-DQA1 KCTD20 TCF7L2 RPL27A CCAR1 CASP10 SNTB2 SNX21 UPF3A ZDHHC9 ZNF600 EFHC1 MANSC1 RAB2B MAVS GTPBP3 HAPSTR1 RNF213 APOOL SLC30A4 OPA3 TP53 MISO1 YY1AP1 F2R GAL3ST4 CCNB1 RIOK3 NCBP3 SLC16A4 PVR CXCL13 SERBP1 PRKCSH IGFBP3 ANKRD52 NOP58 MAPK15 ULK1 TCTN2 GPR153 ZBED8L TRIM72 HIF3A ZYG11B PSMB2 CCNYL1 MMP15 GLS DOP1B ISG20L2 IL10RB PRKAA1 MTRF1 DNMT1 NUDT16L1 OTUD7B IFNAR1 ZNF107 CRIPT TXNRD1 ZFP30 CD38 NPLOC4 ARPC2 R3HDM2 COG3 GFM1 EXOSC2 ZNF580 AAK1 BORCS5 HFE FGFR1 CHEK1 MFSD11 IL11 RBM39 CDKL1 FOXK1 DNM1L PNMA8A CHMP4C SLC35E3 BRI3BP F11R NEIL1 IFI44L TMEM278 IRAK1 SDHAF4 PSMC4 GSDMB MBD5 ZC3H14 SERAC1 SPIDR MCM4 IDH2 ZNF74 GSTCD TM7SF3 SPN TCEA3 TSLIG3C C15orf40 MIS12 ACER3 PRR15L PPIA SLC35E1 NDUFV3 YME1L1 RPS29 YJU2B PGAM5 STX2 DCAF11 PMS2 PLBD2 RNF141 GAS2L3 TRIM5 RSAD2 DARS2 MYH14 SFXN1 ZNF264 DCUN1D4 HSPD1 MESD CDH1 MMACHC HLA-E PROSER3 NOL9 SLC20A1 PGS1 SPRING1 LIF ZNF337 EIF3I FAABTP CCDC69 TRAPPC3 POGLUT3 ZNF486 CENPL ATP13A4 ITPRIPL2 CASP6 ZNHIT6 STOM NLGN2 RNF207 C22orf39 MEGF9 MCM3AP TNFRSF10B C9orf85 WDR86 GK ASB13 TRUB2 IRAK4 POLR3H SLC16A5 PTGR1 DAPK2 MED29 GALNT6 BFAR RNF114 RSL1D1 ZNF669 MSR1 DRC8 TMT1A INTS11 ZNF845 UGGT1 RBM3 ACYP2 NFATC2IP GK5 POLR1B KCNJ14 SGPP2 SERPINH1 LY6G5B NAA40 SCAMP4 NIP7 AOPEP CBX5 SSBP1 TRIR COQ4 SLC35A3 SNAPC3 UPP1 SNX20 NUCKS1 FKBP14 MFAP4 STK32A GPAT4 MDM2 XRCC2 GNL3L ZNF808 TM4SF1 TNFRSF1B QSOX1 NUP155 SSH1 MGRN1 HEATR3 IL27RA IVD CFLAR GTF2H2C SPTLC2 EIF2B1 GOLPH3L GM2A PCCA ACTMAP NFAT5 RFLNB PAWR AK3 C6orf132 UGGT2 RSRC2 QNG1 MAGT1 RPS9 KLC1 METTL8 CATSPERG SLC20A2 PLSCR1 NAMPT HNMT ITGAX TMEM38A TRIM38 BYSL SIRAL2 FOXK2 STK10 CLEC7A TLE3 KIF1B PIP5K1A PHLDB1 EEF2K SAXO2 PIGM TPM4 MREG RTN4 LSM7 PXMP4 RGL3 MRI1 DNAAF10 ARL16 LILRA6 RPP14 CXCL14 SYMPK CALCOCO2 CSRP1 PSMA5 LONP2 MPV17 TNFRSF10A ARSL UBXN7 ZNF562 RNF149 REPS2 C2CD4A APOBEC3C ANGPTL4 DPY30 USP22 ICAM1 PKD1 RGS20 FDPS PCGF3 GTF2H3 ZNF468 SLC25A29 TMEM156 WDR6 RIPOR2 SLC24A1 AHR ATF7IP GSR HINT1 ITGA3 NXN MRPL20 GCNT2 HCFC1R1 SLC17A5 SPACA9 SLC11A2 SPATS2 ACBD5 OBSCN VDR TOMM40 HP1BP3 TIA1 FAM3A GPCPD1 FGD6 TOP3A ANAPC16 ARSK CERK PLEKHG2 LTO1 ABCC3 SPINDOC ST8SIA4 CCNDBP1 KANK2 DSEL FGD2 CSE1L AGFG1 PTK6 QPCTL LTAP1 SERPINE1 GDF15 C21orf58 ZNF875 GATC XIAP MALT1 ZNF431 RAB11FIP3 PPP1R13L TRIM65 ICAM4 ZNF33A LAMP2 DGKA PHAX VPS13C PDP2 PCYT1A GSTM5 SACK1H ITSN2 ZNF276 BPNT1 DENND1A EGLN1 DCLRE1C DHTKD1 LMAN1 PRRG4 XPO1 WSB1 OAS3 ZFP90 MYORG VKORC1L1 TGS1 EIF3L CSNK1D OPRD1 GPC6 RPL23A HSDL1 JPT2 ZNF552 NEDD9 KLHL27 STK4 TFDP2 EMP3 VKORC1 TOR1B DENR APOBEC3F CLTC SLC2A11 METTL2B MRPS15 LPP ZNF397 MAFK MED6 PBLD ZNF440 ADAM19 RAB1A HSBP1L1 SANBR GFPT1 NSUN4 CRCP ST3GAL5 ADAMTS4 EIF2AK2 GLB1L3 ATAD3C FASN PDPR ARRDC1 ELOVL5 LRP5 IFI6 AGMAT CYB561D1 TRAF5 HAUS2 RBSN SCPEP1 TPMT UFD1 RAPH1 CD40 SLC12A6 PMP22 TMEM97 SERINC1 C1RL ZNF621 JAK3 SMARCA4 CPNE1 THEM4 SYAP1 NDUFB7 TKT PFAS PATJ SYNRG EIF2AK4 PGC MAPK1IP1L AEN TIPE1 TMEM127 ALG9 MFSD2A ZNF329 CCDC125 SACK1E YIPF4 SINHCAF IYD CENPH IFI16 DOK4 KSR1 TMEM130 DBT ZCCHC10 TMEM33 LYRM7 SGCB POFUT1 RNF19A TXNL4B FNTA HEATR5A DNAJC24 SHE CDK9 RNF216 VPS26B HELLS ARFGAP2 ZNF780B ADGRE2 CNOT8 GTPBP10 ADAP2 CRISPLD2 MAP3K13 TOP6BL PLIN5 BMPR1A SKA1 BSDC1 DAPP1 HSCB MTPAP DENND4C HERPUD2 SSU72 ZSWIM7 SLC35F2 EFNA1 HACD2 WAC MRPS30 FOXRED2 TRIM14 CNP POLE2 SLC31A1 N4BP2L2 AP4S1 AFMID EEF1AKMT2 PTPN18 ENTPD5 MTR EXOSC6 FBXL20 DCAF8 TMT1B ABHD11 FAM114A1 KIF3B HUNK XBP1 ARSA SERINC2 SULT1A2 DTWD2 DMAC2L UBA2 MRTO4 PPP1R3E CATSPER3 DDX19A RNF212 PKD1L1 LRRC57 C6orf141 ESAM TMEM192 GNPNAT1 TRIM16 ICMT NGEF C11orf58 DRAM1 ALDH16A1 VSIG1 SOAT1 ECE1 CAPN8 MCCC2 LAMP3 DCAF16 PARP14 PEX13 GNS BUD23 FURIN TGOLN2 ZNF587 C1GALT1 MAP4K4 DDX52 HCLS1 VPS26C KCNMA1 UBE3C RPL14 SFT2D2 TNFRSF25 MYO19 GSPT1 UBXN2A CYP20A1 TERF2 GSTO1 LRRC58 LRP10 PLAUR PDE12 GANAB NR2F6 ADA2 ANKRD10 FBN1 NRIP3 TMOD3 AKAP9 TCHP CTSA UVSSA ELF3 ZNF544 RNASEH1 TTC21B NIBAN1 RPS20 CSF3R SMYD4 MRPS17 NOCT POLR3D LZIC GDPD1 MEAF6 FKBP11 MRPS27 COQ7 NDRG3 RBPMS CALCA SNAPC1 DHODH CCL28 TCTA TMEM50B LAIR1 LIMS1 ESRRA CHST12 ENTPD4 ECHDC3 CSAD PECAM1 BLCAP PRORP GOLM2 TRMT2B GTF2F1 SLC68A1 PNMA2 MACC1 RBM5 ABHD18 RINT1 MPV17L SLC12A8 PTGIS STX6 GNB5 EEF1A1 WDR4 ATG12 GET4 PPP1R1B CD209 ELF1 MED28 SNRPD3 XPNPEP3 NCSTN FKBP9 COPA IMPACT ERBB3 CDC27 ZNF429 ABHD2 VPS41 ZNF785 RHOBTB3 ZNF791 KRIT1 NUCB1 TAF8 TTC9C SLC38A7 GGCX ERAP1 FTO GRWD1 ZNF718 CCNG2 TMEM165 CXCL16 NLRC5 GEMIN6 PTGR2 COX18 MELTF ZNF841 PECR MRPL30 PIGO CLN8 ZDHHC4 SLC66A1 RPL30 RBBP9 MOAP1 MBD3 NPTX1 TNS4 CPT1A GINS1 SPC24 SLAMF7 CLPX LRRC56 HSPA5 ZNF529 SLC25A32 TAF11 GLTP HSH2D GNE BCAS4 SLC25A3 SLC15A2 TMC5 ZFAND2A VMAC EMILIN2 TMEM41A BRCA1 MRPL52 SF3B2 MS4A7 GPI PI4K2B SERP1 PRKAR2A KLRD1 ITPA DNAJA1 LDAF1 EIF2S3 IRAK2 SRP9 RASSF1 VHL SSR4 CYTH1 RBM8A ORAI2 ARHGAP1 TMEM268 TMEM106A LPIN2 COX7A2 MORN1 GNPTAB TOR1AIP2 CD46 FUT2 WTIP PLEKHB2 CCNI VPS36 TSPAN14 CMBL NIF3L1 SIN3B MYO3B CALU RUFY3 L2HGDH SLC25A43 BTN3A1 GBP3 NAAA ZNF566 SLC2A6 FN1 TMEM120B PSPH BTBD2 LIAS ZNF611 GPR157 TRIM27 PPP2R1B ENOSF1 ZNF160 HOPX ZNF844 CERT1 STK38 FIS1 TMEM170A KPNA6 CTSE ZNF69 CSNK1A1 ST3GAL2 OASL CLINT1 WDR12 TOR1AIP1 LTBP3 FASTK POLR2D PPP4R3B TNFSF10 METTL2A SSR1 PHC3 MOCOS CDAN1 ALKBH4 MX2 RFC2 HSD17B12 PRPF3 ZNF101 SLC26A2 RAB29 CD47 SLC38A10 BPHL TMEM41B RPL7L1 MRM2 HLA-DOA EMP2 SEC13 PSMD5 HSD17B1 PAPLN ZNF141 BKGD TNFSF9 GGT5 SPG7 CDK5RAP1 GMPS DFFA TCP11L1 IDS POLR1E KLHL6 MEGF8 COPB1 KIAA1143 PPIL3 PRIM1 MCAT NMRAL1 ALDH3B2 DNASE2 PRKCI EZH1 FADS1 OPTN CPM IGBP1 RHOA TGM2 ALDH3A2 REEP3 TARDBP TNFRSF9 CASP8 UGDH GBP4 MYO6 MICA CNPY3-GNMT LYST NCLN PHACTR4 STEEP1 NOM1 GON4L BCL3 TMPRSS3 FKBP1B HOOK3 LZTS2 GALM BCAS1 SEMA4B AVEN NBPF1 SIPA1L1 DLGAP1 TMED4 ECHDC2 PSME3IP1 TXNDC15 RPS13 PURB USP4 CLDN18 BCL10 CTSB ARHGAP26 GLRX3 ABCC5 CEP78 LYRM2 ARSD PSPC1 CYP4F3 IDUA PCP4 ARPC1B RBMS2 FAM20B FBXW8 NAT9 GXYLT2 HSPA4L PLA2G12A PRR11 ZNF696 PRODH TIMM50 H6PD XPOT CACNB1 ZNF91 MIGA1 LOC124903759 ERO1A XAF1 FCF1 GOLGA3 GRB2 SLC19A3 PLIN3 LNPK QRSL1 PIK3C2B RPL37A DAPK3 ZKSCAN1 RINL INPP5B SPIRE2 FLCN RAB11FIP1 SRFBP1 CFD SRP54 APOL6 SLFN13 FBXO27 KCNK6 TACC2 ZBTB3 MGAT4A LLPH VPS52 CAVIN1 IL17RA APAF1 PPP1R12B PPM1K NUP42 RIGI SF3B3 IKZF3 FBXO34 DHFR LRIG3 NDUFS1
